Paper: PMC10139202
Gene lists read by software from the paper's tables and supplementary files (Rummagene). Names were converted to human gene symbols, whatever the organism studied; row order is not kept.

Column: ijms-24-07518.nxml--Symbol
Caption: neuropathology of the cortex (i.e., ATP8A, RNF135, GRIN2A, GRIN2B, HMOX1, DOCK1, KCNQ5, and PARP9) (**Table 5**)  Details of selected DEGs and DETEs from correlation analysis (cis-regulation) using RNA-seq data from the prefrontal cortex of ASD and unaffected individualsATP8A2HMOX1PARP9GRIN2AGRIN2BDOCK1RNF135KCNQ5
Genes (67): SOX18, RORA, TFE3, HOXA7, TFEB, NKX3-2, VDR, ETV3, JUN, RUNX1, BHLHE40, ATF4, RARA, FIGLA, NRL, EBF1, RORC, MLX, HOXA5, GATA2, TCF3, NKX2-5, TFAP4, NR1I3, SREBF2, JUND, ZBTB12, CLOCK, ARNT2, HOXD13, POU6F1, ZNF449, NR2C1, ZNF341, HOXD9, HOXB13, SNAI1, BHLHE41, ZNF135, MLXIPL, NR5A1, TP63, MYB, NR2F2, TCF7L2, RUNX2, SATB1, NR4A2, OLIG3, HOXA4, AR, HOXA13, NR2F1, NKX2-3, NR4A1, RUNX3, NR6A1, NR1D1, SNAI2, TFEC, ATF2, NR1D2, HOXC8, USF1, CREB1, MAX, HOXA10
